Paper: PMC4501340
Gene lists read by software from the paper's tables and supplementary files (Rummagene). Names were converted to human gene symbols, whatever the organism studied; row order is not kept.

Column: 40169_2015_64_MOESM1_ESM.doc-0-2
Genes (25): CRYM, AHCY, MYH11, CORO1A, FBN1, TPSB2, SOD2, SELENBP1, TAGLN, CD74, VDAC2, ANXA3, CYB5R3, POSTN, ACAT1, FBLN1, MFAP4, COL8A1, KRT1, VCL, ALDH1A1, CNN2, DPYSL2, FLNA, LTA4H

Column: 40169_2015_64_MOESM1_ESM.doc-1-2
Genes (15): SFTPA2, ELN, PYGB, LTBP2, AK2, RNPEP, DDX5, CEACAM6, LMO7, HSPG2, CRABP2, HSD17B10, CALD1, ILF2, CLIC6

Column: 40169_2015_64_MOESM1_ESM.doc-2-2
Genes (808): HNRNPU, RO60, ARHGDIA, ARHGDIB, PARK7, TPP2, LMNA, IQGAP1, RAP1B, TCP1, COPS7A, TAGLN2, ACTR3, ALDH6A1, TXNDC17, CORO1A, HSPA8, VDAC1, ANXA3, PDLIM1, PDIA3, OGDH, MARCKS, RPS25, PDCD6IP, DPY30, SLC25A4, TAGLN, H2BC13, NARS1, RPF2, ALDH7A1, PML, PDHB, ILF3, RPL24, CD74, HRG, PRKCSH, CD55, BKGD, PRDX4, NAPA, LDHB, RPL13, RPL13A, BCAT2, PGM2, ALYREF, APEX1, HLA-DRB1, CTSZ, EGFR, GPX1, HSD17B4, SPR, PCBP2, TKT, RPS6, SNRPF, WARS1, PRKAR2A, GFUS, SEC23B, UBE2NL, PRDX3, EEF1G, CSTB, SEC22B, RPL11, PTBP1, UQCRC2, LGALS1, PDIA4, P3H1, DNPH1, TPP1, RNPEP, RAB21, RUVBL2, CSRP1, RPN2, RCN1, S100A4, SEPTIN9, NUCB1, ATP5F1D, COL4A2, PSME1, NAXD, PSAP, S100A6, CLIC6, RPP30, CCDC47, SRSF3, TPPP3, CNDP2, DARS1, AP1G1, CTSH, C16orf89, ENO1, HSDL2, XRCC6, COMT, LMO7, UGDH, MYO1D, VIM, TUBB, BZW2, ACO2, TYMP, TMSB10, KRT1, HSPG2, NDUFS5, GSTK1, BPNT1, PPP2R1A, UBE2L3, EIF6, HK1, ARL6IP5, DDRGK1, PPIA, DDOST, ANXA4, MUC1, SDHA, PIGK, SUMF2, KHDRBS1, LTA4H, CAMK2D, TPM1, C1QBP, TMSB4X, AK2, HSBP1, COL5A2, HPX, NUBP1, SRI, DDX17, ATP6V1A, TMED2, H1-10, CLIC1, PSMA6, DCXR, LMNB2, FBN1, HNRNPR, BGN, GPD2, CALD1, HMGN1, COPG1, SNRPB, SFXN1, PLD3, CRYZ, SNRPD3, FH, HDGF, SFTPB, AHCYL1, PSME2, MSN, GNAI2, HSP90AA1, KPNB1, EVPL, RTRAF, RPL31, PON2, LAP3, THBS1, EIF4G1, PFKL, EHD2, DERA, PPA1, DYNC1I2, MYH14, S100A14, H1-5, COL6A2, ANXA1, H2AZ1, FBLN2, PPP1CA, TIMM50, MYH9, GNB1, ABHD14B, RPS18, MIF, CAPG, ACLY, MFAP4, TIMP3, HDHD5, GSTO1, TPSB2, PSMC5, DDX39A, ATP2A2, ACTN1, SFPQ, KRT7, MAT2B, SCP2, EIF3L, MAOA, MANF, DPYSL3, APOA1, PTMA, COL6A1, RPLP1, RPL7, SERPINA1, PLS3, AK1, RPS9, PSMC4, PSMA4, GAA, TAP1, SULT1A1, AKT2, GLRX, ERH, TXN, RPS5, TUFM, SLC25A13, PSMB2, PSMD2, SFTPA2, SLC34A2, PGRMC1, DDX5, IMMT, DNAJB11, HLA-DPB1, ACTN4, MPST, YARS1, NCSTN, CAPN2, SELENBP1, CPNE1, NAP1L1, SURF4, IDH3A, LMNB1, ATP5MF-PTCD1, PGK1, DPYSL2, PSMA2, ADH1B, LASP1, CALR, RPA3, ANXA2, MDH2, GOT2, COL1A1, PURA, LARS1, HMGB3, EEF1E1, RPL4, PSMB9, U2AF1, RPL15, EPRS1, PCCA, APOL2, USO1, LTBP2, AGRN, LCP1, RAB11A, G3BP1, RPL8, MACROH2A1, OTUB1, VDAC2, TBCB, CPA3, GOLT1B, CYRIB, ETFB, RPN1, PPL, ATAD3C, IDH2, FBP1, ATP5PB, HSP90AB1, HIBCH, DAZAP1, PAFAH1B2, ECHS1, S100A13, GLS, MVP, S100A11, HEBP1, SLC25A11, CTNNB1, SH3BGRL, CAVIN1, RCC1, EEF1A1, CTNND1, DEFA1, EIF2S1, LMAN2, VAPA, ARCN1, SRP14, ACAT1, LAMP2, OAS3, HDLBP, SSR4, TPR, LDHA, TRIM25, ARF4, UBB, NONO, SERBP1, PGLS, PFN1, SUMO3, APCS, PSMD5, TLN1, CAND1, HBD, CFL1, RPS24, AKR7A2, NACA, SLC25A3, CYB5B, CLTC, RAN, RPS3A, EEF2, IARS2, PRDX2, POSTN, COPA, RNASE3, FLOT1, BLVRB, GDI2, RPS12, HNRNPAB, TPD52, LPCAT1, MTHFD1, PRDX5, POLR2H, CRYM, LUM, PPA2, TNC, RBMX, RARS1, SPTBN1, PDXK, HDHD2, CDH1, SCARB2, CSNK2A3, PCBP1, SND1, EMILIN1, ATP5F1C, HNRNPA2B1, CCT5, GPI, YWHAQ, SCRN1, RPS19, SFN, KHSRP, BCAP31, PRMT1, DPP4, COPB1, HNRNPH3, TBCA, TMEM109, ATP5PO, ELAVL1, SNRNP200, AKR1A1, STT3A, SOD2, PSMD12, LYPLA2, COTL1, ACADVL, ACTB, HLA-DQB1, PRKDC, DSP, OLA1, PAPSS2, TPD52L2, MYL12B, NANS, MYH10, TMEM63A, ANXA6, MDH1, PNP, ARPC4-TTLL3, FKBP1A, VCL, RRBP1, GNG12, DAD1, CLPTM1L, RPL27A, GAPDH, PYGB, TST, MYH11, PKM, RPL29, CHCHD3, RPL6, ALDOC, ECHDC1, CTTN, RBBP4, PHB1, PGAM1, HNRNPH1, PLEC, AOC3, COPB2, NPEPPS, MTCH2, C3, NDRG1, ANP32B, NAPSA, CALM1, TMED5, RPL19, TGM2, PDIA6, SNX4, TKFC, CAPZB, ABAT, DDX3X, HSPA5, MAPK1, PRDX6, HPGD, CPNE3, CKB, PSMA7, FN1, MT-CO2, CDC42, RNH1, LAMB3, CORO1B, SERPING1, DIABLO, CAPZA2, SSR1, SLC25A24, ATP5PF, AHSA1, HSP90B1, YWHAH, PGM2L1, QPRT, ALDH2, AIMP2, MYL6, NNT, ANXA11, RPL7A, NIPSNAP1, RPS21, HSPA9, AKR1C4, NAA38, FUBP1, SOD1, SGSH, DLST, ELOVL1, SHMT1, LAMP1, RPL35, MYOF, FARSB, ALDH18A1, SF3B1, PABPN1, RAB1A, NME1, KTN1, PEBP1, ACTBL2, ASAH1, EIF1, SEC11C, ADH5, COPE, FABP5, CAP1, LONP1, RBM39, TMED9, PRAF2, CTPS1, TOLLIP, CMPK1, FUCA1, GANAB, ELN, CRIP1, YWHAZ, ALDH3A2, HNRNPK, RPS20, P4HB, LAMTOR3, RPS4X, PICALM, ERGIC1, TF, CD44, PHGDH, AGR2, RHOC, ACSL5, STAT1, HNRNPDL, RPSA, EIF5A, CANX, SEC11A, PARP1, HEXA, CAPNS1, DLD, VKORC1L1, MGST3, RPS28, TMED10, BUB3, PHB2, DDT, GCN1, IDH1, PYCR1, MOGS, CIRBP, MX1, EEF1D, SRSF2, STIP1, RPS13, CYB5R1, SLC75A1, CKAP4, G6PD, HYOU1, HNRNPA3, ATP5F1A, HSPD1, CNOT12, GFPT1, APRT, HSPE1, RPLP0, CNPY2, ARL1, H2AC20, UQCRC1, HNRNPM, YWHAE, LAMA3, PLP2, HSPB1, ARHGAP1, PPIB, ABHD11, CRABP2, TPI1, DSTN, ALDH5A1, SUPT5H, SPTAN1, ARPC2, UBA1, RPL5, GSS, TMEM50B, H4C1, RAB7A, ESYT1, PDCD6, RPLP2, EPDR1, MX2, GLG1, KRT19, HMGCL, AGR3, MGST1, RPL22, TCIRG1, RTN4, SF3B3, RAB5A, SEPTIN7, PABPC1, ABCD3, TIMM13, MTDH, HNRNPD, PDLIM5, COL8A1, ACP1, RPS3, KRT8, COL18A1, C1orf116, TSN, AHNAK, SNRPE, H3-3A, MATR3, NSF, COASY, HNRNPC, H1-0, TALDO1, NAGLU, PYCARD, NDUFS3, SUSD2, SNX2, CYB5R3, CDC37, CCT3, HADHB, PGD, ALDH1A1, USP5, COL3A1, LAMA5, API5, U2AF2, CEACAM6, RACK1, CAST, DYNC1H1, LGALS3BP, UBAP2L, AP1B1, HEXB, SCPEP1, PSMB10, RPS7, SUB1, SERPINB1, YWHAG, TARS1, CNN2, SLC2A1, PBXIP1, ILF2, ORM1, PCCB, RPS8, BCAM, RPL36, CCT2, BLVRA, CBR1, DDAH1, RSL1D1, HSD17B10, ECH1, NPC2, RPL28, MAN2B1, ATP5F1B, SET, RPS2, SEC23A, MAP1B, GALE, XRCC5, FDPS, CCT6A, GLO1, CUL4A, VTN, CTNNA1, DDX6, ERO1A, AGL, TUBA1C, VPS35, TSTD1, DBNL, HP, MYO6, SSBP1, FBLN1, COL1A2, FASN, RPS14, HNRNPA1, RPL18, PARVA, CALU, DHX15, EZR, KRT18, RTCB, ACAA1, CUTA, PSMD13, COL6A3, SYNGR2, ALDOA, LGALS3, JUP, PKD1, GRHPR, TTR, CTSB, HADHA, AARS1, COX4I1, YWHAB, EPPK1, TXNDC5, LMAN1, ADPRS, XPO1, TMEM43, HMGB2, LAMB2, TAF15, SNRPD1, SLC25A5, SRSF1, CLU, FTL, FLNA, PRELP, HNRNPL, SH3BGRL3, HADH, RAB2A, AHCY, NUCLEOLIN, CLTB, ARF3, SERPINH1, RPS10, PSMB1, NIBAN2, CAPN1, NDUFA13, CS, DHX9, SYPL1, HIBADH, ABRACL, BANF1, HPCAL1, MLEC, ETFA, TUBB4B, HNRNPF, EIF4A3, RANBP1, EIF4A1, LAMC1, SUCLG2, EIF4H, PGM1, SLC25A1

Column: 40169_2015_Article_64.pdf-28-Unnamed_2
Genes (23): ARPC4-TTLL3, SLC25A1, PFKL, SYNGR2, ARHGAP1, STIP1, SUMF2, CKAP4, HEXA, ERO1A, RPS5, EPPK1, AARS1, PGM1, GAA, NONO, FUBP1, HLA-A, ATP2A2, GNB1, UGDH, ATAD3C, OGDH

Column: 40169_2015_Article_64.pdf-29-RPS10
Genes (28): PCCB, MTHFD1, NME1, HPX, RTCB, USO1, NAGLU, HPGD, CDH1, MUC1, AKR1C4, ALDH7A1, BUB3, GALE, UBE2L3, RPL36, RAB11A, GSS, NARS1, EPDR1, NIPSNAP1, HEBP1, AKR7A2, SNRPF, TBCA, PML, CTTN, STT3A

Column: 40169_2015_Article_64.pdf-30-DARS
Genes (14): ECHDC1, CPNE1, PDCD6, TMED2, PDXK, GSTK1, AGR2, ALDH6A1, CTNNA1, STAT1, PDIA4, ACADVL, EGFR, DCXR
